Source: Rummagene, which extracts columns of genes from supplementary tables. Genes are given as human symbols even where the study used another organism, and not in the table's order.

Genes (304): ABCA2, ACKR5, ACP4, ACTR3B, ACVR1C, ADGRB1, ADGRF1, AGFG2, AGPAT4, ALDH1L1, ALDOC, ANKEF1, ANKMY1, ANKRD55, APOBEC4, AQP2, ARG1, ARHGDIG, ARHGEF1, ARHGEF33, ASB2, ATP2B3, ATP6AP1, ATP7B, AZGP1, B3GAT1, BAG5, BBX, BCL11B, BCO1, BMP10, C21orf91, C5AR1, C6orf163, C8A, CA1, CA3, CACNG5, CACNG7, CAPSL, CASQ1, CCDC152, CCDC158, CCDC27, CCL11, CCL16, CDH9, CEP44, CFAP61, CFAP69, CFAP90, CFAP99, CFD, CHL1, CHP2, CIBAR1, CLCF1, CLDN3, CNTNAP5, CPEB1, CPLX1, CPLX2, CREG1, CRNN, CRYM, CSRP1, CUBN, CYP4F22, DEFB134, DGKG, DISP3, DLGAP3, DNAH6, DNAJC6, DSG3, EEIG2, EFNB3, EMB, ENPEP, EOMES, EPHA4, FAIM2, FAM111B, FAM170A, FAM181A, FAM221A, FGF6, FGR, FHL3, FHL5, FOXE1, FOXR2, FOXRED1, FTCD, G6PC1, GABBR2, GABRA2, GABRB3, GALNT3, GDF2, GINS1, GJB2, GLS2, GNG3, GPA33, GPNMB, GPRC5D, GRIN2C, GRM4, GRN, GSTZ1, HES5, HOXD3, HSPA14, HTR1A, IGF1, IGF2, IGF2BP1, IL12RB2, IL1A, IL20, INSL3, IQCE, IQCM, IQCN, IRX4, KAT8, KATNAL2, KCNG4, KCNK3, KCNU1, KIF1A, KIF2B, KMT2C, KRT7, KRT78, KRT84, KTN1, LAMP3, LCN12, LDB3, LEF1, LHX2, LIN28B, LINGO2, LPIN1, LRIT1, LRRC4, LRRC49, LSAMP, LUZP2, LYAR, MAP6D1, MASP2, MEP1B, MKRN3, MORC2, MT3, MUC20, MYH2, MYLK3, MYOT, NAALADL2, NCDN, NCS1, NDUFB2, NIPBL, NLRP13, NR0B2, NRXN2, NTRK2, NUFIP1, NXPH2, OAZ1, OBSCN, OGDHL, OLFM2, OR10A4, OR2AK2, OR52N1, OR5AU1, OR9I1, OSCP1, OTOS, PAH, PAQR7, PAX7, PCCA, PCDH19, PCNX4, PDK1, PEMT, PHKA1, PKP3, PLA2G4D, PLEKHB1, PLPPR4, PLPPR5, PNLIPRP3, PPARD, PPP3CA, PRDM13, PRDM6, PRDX6, PRLR, PRSS16, PRUNE2, PSMA8, PTCHD1, PTP4A1, RABGAP1L, RCL1, RFX8, RGS10, RGS11, RIPPLY2, RNF138, RPRML, RPS11, RTL1, RTN4RL1, S100A2, SALL3, SAMD3, SFN, SLC12A5, SLC14A1, SLC15A3, SLC24A2, SLC26A2, SLC32A1, SLC36A1, SLC39A5, SLC5A2, SLC6A12, SLC6A15, SLC9A3, SLCO1C1, SLITRK2, SMAD9, SMCO2, SPATA17, SPATA7, SPATA9, SPATS1, SPESP1, SPIC, SPMIP7, SPOCK1, SSR4, SSTR1, ST8SIA2, STPG2, STX1A, SULT1C4, SYNDIG1, SYT3, TASOR2, TBX15, TDRD9, TECRL, TEKT5, TENM1, TEX15, TEX29, TEX30, TF, TFAP2B, TM4SF4, TMEM215, TMEM59L, TMEM74, TNFSF15, TNFSF8, TNIP1, TNNI1, TNNT3, TNP1, TNR, TOR1B, TRAM1L1, TRIM72, TRIM9, TRIML2, TRPM2, TRPM8, TTC23, TTC23L, TTC39C, TVP23A, UMOD, UNC5A, UPB1, UROC1, VASH2, VILL, WDR1, WDR87, WFDC8, YPEL4, ZC2HC1B, ZDHHC20, ZNF572, ZNF605
Column: 12711_2018_391_MOESM1_ESM.xlsx-Table_S25-Unnamed_3
Caption: the translated ORF (a) contained a protein domain, based on a search by HMMER v3.**1**  Additional file 1. This file contains all supplementary tables relating to the characterisation of sheep lncRNAs. Table S1. Candidate sheep lncRNAs: a shortlist of novel gene models (plus independently confirmed known gene models) assessed for coding potential using CPC, CPAT, PLEK, blastp vs. Swiss-Prot, and HMMER vs. Pfam. Table S4. Sheep gene models considered as non-coding by either CPC, CPAT or PLEK but showing sequence homology to either a known protein (in Swiss-Prot) or protein domain (in Pfam-A). Table S6. Number of novel sheep lncRNA gene models identified per chromosome. Table S8. Number of novel sheep lncRNA gene models identified, by category. Table S10. Alignments of novel sheep lncRNA gene models to goat, cattle and human lncRNA. Table S19. Expression level estimates for 13,047 novel sheep lncRNAs, as transcripts per million (TPM), which were assessed using 71 adult RNA-seq libraries (11 tissues plus one cell type under two conditions, each sample is sequenced for six individuals). Table S21. Reproducibility of sheep lncRNA gene models when merging all combinations of data from six adults (three females and three males), for each individual a common set of RNA-seq libraries (comprising 31 tissues/cell types) was available. Table S22. Number of sheep expression atlas RNA-seq libraries (out of 429 in total) for which a candidate lncRNA gene model cannot be fully reconstructed. Table S23. Genes within each co-expression cluster, after network analysis of the sheep RNA-seq libraries. Table S24. Number of sheep lncRNAs co-expressed with protein-coding genes. Table S25. Distance between lncRNAs and protein-coding genes within the same co-expression cluster, on the same chromosome, for sheep. Table S26. Correlation between the expression profile of sheep lncRNAs and their nearest protein-coding genes, both 5′ and 3′

Genes (2035): A4GALT, A4GNT, AADACL3, AANAT, ABAT, ABCA5, ABCF3, ABCG1, ABCG2, ABHD12, ABHD15, ABHD2, ABI3, ABL2, ABRACL, ACAN, ACAP1, ACAP3, ACBD7, ACD, ACKR3, ACLY, ACOX1, ACSM4, ACSS2, ACTB, ACTL6A, ACTL6B, ACTN3, ACTR5, ACTR8, ACVR1B, ACVR2B, ADAMTS5, ADAMTS7, ADAMTSL4, ADAP2, ADCY10, ADGRG1, ADGRG3, ADGRG5, ADIG, ADPRH, ADPRS, ADRM1, ADSL, AGAP2, AGFG2, AGXT2, AHCYL1, AIDA, AIP, AIPL1, AK5, AKAP10, AKAP12, AKAP3, AKIRIN2, AKT1S1, AKTIP, ALAS2, ALB, ALDH3B1, ALDH9A1, ALKBH4, ALKBH5, ALKBH6, ALPK3, ALX1, ALYREF, AMACR, AMBN, AMDHD1, AMFR, AMIGO3, AMOTL2, AMTN, ANAPC13, ANGPTL1, ANGPTL7, ANGPTL8, ANKEF1, ANKRD12, ANKRD17, ANKRD33B, ANKRD34C, ANKRD35, ANKRD55, ANKRD61, ANKRD65, ANKUB1, ANP32E, ANTKMT, AP1M2, AP2M1, AP2S1, AP4B1, AP5S1, APCDD1, APCDD1L, APEH, APLP1, APLP2, APMAP, APPL1, APRT, AQP10, AQP5, AQP6, ARFGAP3, ARFGEF2, ARG1, ARHGAP30, ARHGAP31, ARHGAP35, ARHGAP9, ARHGDIA, ARHGDIG, ARHGEF15, ARL1, ARL13A, ARL16, ARL2, ARL2BP, ARL6IP5, ARMC5, ARPC4, ARPC5, ARSA, ASB8, ASIC1, ASPA, ASPM, ATF3, ATF4, ATF7IP2, ATG2A, ATG3, ATP11C, ATP1B2, ATP2A1, ATP5MC1, ATP5PF, ATP6V1E1, ATP8B2, ATRIP, ATXN7L3, AURKA, AURKAIP1, AXDND1, AXIN1, B3GALT5, B4GALT3, B4GALT4, B4GALT5, B4GALT6, B4GAT1, BACH2, BAD, BAIAP2, BAIAP2L2, BANF1, BATF2, BBS2, BBS7, BCAM, BCAN, BCAT2, BCL2L1, BCL2L13, BCL2L15, BCL3, BCL6, BECN1, BECN2, BEND4, BICD1, BID, BIN2, BLM, BLTP2, BLVRB, BMAL2, BMPR1B, BNIP1, BOC, BPIFA3, BPIFB2, BPIFB6, BPTF, BRIP1, BRIX1, BRMS1, BROX, BRPF1, BRSK1, BSPH1, BTBD17, BTLA, C1QTNF1, C5AR1, C5AR2, C6, C8A, CA5A, CA7, CABYR, CACNG2, CACNG4, CACYBP, CALB2, CALR, CAMKK1, CAMKV, CAPN2, CAPS2, CAPSL, CAPZA3, CARTPT, CASC3, CASP8AP2, CASZ1, CATSPER1, CATSPERB, CATSPERH, CAV3, CBLC, CBX8, CC2D1B, CCDC102A, CCDC116, CCDC12, CCDC137, CCDC149, CCDC15, CCDC152, CCDC159, CCDC170, CCDC174, CCDC184, CCDC191, CCDC27, CCDC28A, CCDC33, CCDC38, CCDC43, CCDC51, CCDC77, CCDC81, CCK, CCKAR, CCL16, CCL22, CCL26, CCL28, CCM2L, CCN1, CCN5, CCNB3, CCND2, CCNE1, CCNL2, CCNO, CCR10, CCR9, CCT3, CD101, CD27, CD47, CD6, CD7, CD80, CDC16, CDC20, CDC25B, CDC37, CDC42EP1, CDC50A, CDC7, CDCA3, CDCP1, CDH16, CDH26, CDH4, CDHR5, CDK19, CDK2, CDK5RAP3, CDK7, CDKL2, CDKN1B, CDKN2D, CDON, CDR2L, CDYL2, CEACAM16, CEACAM19, CEBPG, CELA1, CELF3, CELSR2, CENPC, CENPE, CENPI, CENPW, CEP290, CEP43, CEP70, CEP89, CEP97, CEPT1, CES2, CES3, CFAP119, CFAP161, CFAP184, CFAP20, CFAP44, CFAP52, CFI, CFL1, CHGB, CHP2, CHRD, CHRNA3, CHRNA5, CHRNA9, CHRNB2, CHST4, CHST8, CHST9, CHTF18, CHTF8, CIAO2B, CIAPIN1, CIART, CIDEA, CIMAP1C, CISD3, CITED4, CKAP4, CKS1B, CLASRP, CLCA2, CLCC1, CLDN1, CLDN11, CLDN15, CLDN16, CLDN4, CLDN6, CLDN9, CLEC14A, CLEC1A, CLEC3B, CLEC7A, CLIP2, CLIP3, CLPTM1, CMAS, CMTM7, CMTM8, CNGA1, CNIH2, CNN1, CNOT3, CNOT6L, CNP, CNTNAP1, COG4, COG7, COL26A1, COL2A1, COL6A1, COL6A2, COL8A2, COMMD2, COMMD8, COPS6, COPZ2, COQ2, COQ7, COTL1, CPA3, CPD, CPLX4, CPNE2, CPNE7, CPT1A, CPXM1, CRACR2A, CRBN, CREB3L4, CREBRF, CRELD1, CRIPTO, CRISPLD2, CRLS1, CRMP1, CRTAP, CRYGS, CSDC2, CSDE1, CSF1, CSNK1D, CST6, CST7, CSTA, CSTF1, CTBS, CTNNBL1, CTPS1, CTRC, CTSK, CTSS, CTTNBP2NL, CUEDC1, CUL4B, CWH43, CXCL10, CXCL13, CXCL9, CXCR6, CYB5A, CYTH2, CYTH4, DAGLB, DAZAP2, DBF4B, DBT, DBX2, DCAF1, DCK, DCLK3, DCLRE1B, DCP1A, DCPH1, DCPS, DCST1, DCST2, DCUN1D4, DDO, DDR2, DDX17, DDX20, DDX23, DDX28, DDX39A, DECR2, DEDD2, DENND2C, DENND5B, DENND6A, DERL2, DEUP1, DGKA, DGKD, DGKK, DHRS11, DHRS7B, DHRS7C, DHX29, DHX34, DHX58, DHX8, DHX9, DICER1, DIO1, DISP1, DMBX1, DMRTA2, DMRTB1, DNAJA3, DNAJB14, DNAJC21, DNAJC22, DNAJC5, DNASE2, DNASE2B, DNM1L, DOC2B, DOP1A, DPH2, DPH3, DPM3, DRAP1, DRC11, DRC2, DRC7, DRG2, DSG3, DSG4, DSN1, DSTYK, DTX3, DTX3L, DUS1L, DUSP14, DUSP23, DVL2, DYNC1LI2, DYNLRB1, DYNLRB2, DYNLT5, DYRK2, DYRK3, DZANK1, DZIP1L, E2F8, ECH1, ECSIT, ECT2, ECT2L, EDEM1, EDN3, EED, EEIG2, EFEMP2, EFHD2, EHBP1L1, EIF1AD, EIF2D, EIF3D, EIF4A3, ELAPOR1, ELAVL4, ELFN2, ELK4, ELOVL1, ELOVL4, ELP2, ELSPBP1, EMP1, EMP2, EMP3, ENAM, ENDOU, ENGASE, ENPP1, ENPP3, ENTPD6, ENTREP3, EOGT, EPB41L1, EPM2AIP1, EPN3, EPOR, EPRS1, EPS8, ERBB2, ERBIN, ERCC8, ERF, ERICH3, ERLN, ERN2, ERRFI1, ESAM, ESPL1, ESYT3, EXO1, EXOC3L1, EXOC3L2, EXOC7, EXOSC10, EXOSC7, F5, FA2H, FAAP100, FAAP24, FADS6, FAIM, FAM107A, FAM114A1, FAM162A, FAM162B, FAM177B, FAM20B, FAM217B, FAM229B, FAM3B, FAM43A, FAM50A, FAM89B, FAN1, FANCA, FANCM, FASN, FBH1, FBLN5, FBXL19, FBXL20, FBXO31, FBXO39, FBXO40, FBXO45, FBXO47, FBXO5, FCER1G, FCMR, FCRLA, FCRLB, FDXR, FGD4, FGF23, FGF6, FHAD1, FHOD1, FIS1, FITM2, FKBP10, FKBP3, FLAD1, FLVCR1, FMO1, FMO2, FNDC11, FOSB, FOXJ1, FOXJ3, FOXN1, FOXO6, FOXRED2, FRMD4B, FSTL1, FTCD, FTSJ3, FUZ, FXYD1, FZD4, G2E3, GAA, GABARAPL1, GABARAPL2, GABPB2, GABRP, GADD45GIP1, GAL, GAL3ST3, GALK1, GALNS, GALNT15, GALNT6, GALR2, GANAB, GAR1, GARIN6, GART, GATA5, GBA1, GCAT, GCDH, GDAP1L1, GDAP2, GDNF, GDPD3, GEMIN2, GEMIN7, GFAP, GFOD2, GFY, GGA1, GGA2, GGN, GGNBP2, GGT6, GGT7, GHRH, GHRL, GID4, GINM1, GINS3, GIT1, GJA10, GJA4, GLI1, GLIS1, GLMP, GLP2R, GLTPD2, GLYR1, GMEB2, GMFG, GMNC, GNAI2, GNAT1, GNB3, GNG13, GOLGA5, GOPC, GP2, GPA33, GPD1L, GPHA2, GPR142, GPR149, GPR158, GPR161, GPR162, GPR179, GPR19, GPR63, GPR87, GPRC5C, GPRC5D, GRAMD1A, GRB7, GRIK3, GRIN2C, GRIP2, GRK2, GRM1, GRM2, GRSF1, GSDMA, GSG1, GSG1L2, GSK3A, GTPBP1, GTSF1, GUCA2A, GUCA2B, GYG1, GYS2, HACD1, HAMP, HAO1, HAPLN2, HAPLN3, HAUS5, HAX1, HCLS1, HCST, HDAC7, HDDC2, HDDC3, HDGF, HECA, HECTD3, HENMT1, HEPACAM, HES5, HESX1, HEYL, HGD, HGS, HHIPL2, HHLA2, HID1, HIKESHI, HIPK1, HIPK4, HIRIP3, HLTF, HMG20A, HMGCS1, HMGXB4, HMOX1, HNRNPL, HOOK2, HORMAD1, HOXB2, HOXC6, HPS3, HRG, HRH3, HSD11B1, HSD17B1, HSD17B14, HSD17B7, HSD3B7, HSDL1, HSF4, HSP90AA1, HSPA12B, HSPB1, HSPB3, HSPB9, HSPBAP1, HTR1F, HYAL2, HYKK, HYPK, IFI44L, IFNGR1, IFT20, IFT22, IFT25, IFT27, IFT38, IFT52, IFT57, IGFBP6, IGSF22, IGSF5, IKZF4, IL10, IL12RB2, IL15RA, IL16, IL17RB, IL17RC, IL17RD, IL17RE, IL19, IL1RAP, IL20RA, IL21R, IL22RA2, IL23R, IL31RA, IL4R, IL6ST, IL7R, ILDR1, ILDR2, ILF2, ILF3, IMPA2, INHBE, INKA2, INPP5B, INSRR, INTS2, INTS4, IP6K2, IPO13, IQCF6, IRAK1BP1, IREB2, IRF7, ISL2, ISLR, ISLR2, ISM1, ISOC2, ISX, ITCH, ITFG2, ITGA3, ITGA5, ITGB1, ITIH3, ITIH5, ITPA, ITPKB, ITPRIPL2, ITSN1, IZUMO1, JAGN1, JCHAIN, JOSD1, JPH2, JUNB, KANK4, KANSL1, KAT2A, KATNA1, KATNB1, KCNA7, KCNAB3, KCNB1, KCNC4, KCND3, KCNG4, KCNH8, KCNIP1, KCNJ10, KCNJ16, KCNJ2, KCNK6, KCNK7, KCNQ4, KCTD11, KCTD13, KCTD14, KCTD3, KDELR2, KDM5A, KDM8, KDR, KERA, KIAA0319, KIAA0319L, KIAA1328, KIF18B, KIF3B, KIF7, KIRREL2, KLF1, KLF3, KLHL10, KLHL11, KLHL18, KLHL2, KLHL20, KLHL21, KLHL30, KLHL40, KLK12, KLK15, KLK4, KLK5, KLK6, KMO, KNCN, KNG1, KPNA5, KPNA7, KPTN, KRAS, KRI1, KRT10, KRT12, KRT24, KRT25, KRT32, KRT79, KRT80, KRTCAP2, KRTDAP, L3MBTL3, LAMA3, LAMA4, LAMC1, LAMP2, LAT, LCA5, LDLR, LGALS2, LHFPL4, LHX1, LIAS, LIG3, LINGO1, LIPE, LIPH, LMF1, LMO3, LMOD3, LMTK3, LRFN1, LRIT3, LRP5, LRRC2, LRRC31, LRRC36, LRRC40, LRRC42, LRRC66, LRRC8D, LRRFIP1, LRRFIP2, LSM10, LSM12, LSR, LSS, LTBP4, LTF, LUC7L3, LYAR, LYPD3, LYPLAL1, LYSMD1, LYZL4, LZTFL1, MAEL, MAFG, MAG, MAJIN, MAN1A1, MAN2A2, MANBA, MANBAL, MAP1LC3B, MAP1LC3C, MAP2K6, MAP3K11, MAP3K5, MAP3K7, MAP6D1, MAP7, MAPK7, MAPK8IP2, MAPKAPK2, MAPT, MARK4, MARVELD2, MAST1, MATN4, MAVS, MBD1, MBLAC1, MBTPS1, MCAT, MCEE, MCM5, MCM8, MCOLN1, MDH2, MDN1, MEAF6, MEAK7, MED21, MED23, MED29, MED31, MEF2D, MEI1, MEIG1, MEIS3, MEP1B, METRNL, METTL22, METTL24, METTL25B, METTL4, MFAP1, MFGE8, MFN2, MFSD2A, MGME1, MGRN1, MGST3, MIA3, MIEF1, MIEN1, MIIP, MILR1, MIMS1, MIS18BP1, MIX23, MIXL1, MKRN2, MKRN2OS, MLF2, MLH1, MLKL, MLLT11, MLLT6, MLXIPL, MMP15, MMP24, MMP9, MOB1B, MOCOS, MORC3, MORF4L2, MOSPD3, MPHOSPH10, MPPE1, MPST, MPZL1, MRAS, MRGBP, MRM1, MROH2B, MRPL10, MRPL11, MRPL12, MRPL18, MRPL20, MRPL24, MRPL27, MRPL3, MRPL42, MRPL45, MRPL47, MRPL58, MRPS21, MRPS23, MRPS7, MSANTD2, MSRB1, MSRB3, MST1, MT3, MT4, MTF1, MTG2, MTMR11, MTMR12, MUS81, MVD, MX2, MYADML2, MYBBP1A, MYBPHL, MYCBPAP, MYCL, MYF6, MYL11, MYO15A, MYO15B, MYO1D, MYO3A, MYOC, MYOG, MYOZ2, MYRF, MYRIP, MYT1, NAA50, NAAA, NAB2, NABP2, NACC1, NAE1, NAGLU, NAGS, NAPB, NAT9, NCBP3, NCDN, NCEH1, NCF2, NCKAP1L, NCKIPSD, NCOR1, NDC1, NDC80, NDE1, NDRG3, NDRG4, NDUFA12, NDUFB4, NDUFB5, NECTIN2, NEK8, NELL2, NENF, NES, NET1, NEUROD4, NFAT5, NFATC2IP, NFE2, NFIA, NFIX, NFKB1, NFKBID, NFRKB, NFXL1, NIPAL1, NISCH, NKTR, NLE1, NLK, NLN, NLRC5, NMB, NME4, NME9, NMNAT3, NMRAL1, NOL9, NOP2, NOTUM, NOXA1, NPAS1, NPAS4, NPFF, NPHP3, NPR1, NPTX1, NPTX2, NQO1, NR1H4, NR1I3, NR2E1, NRBP2, NRIP2, NRP1, NRXN2, NSMCE1, NT5C, NT5C1A, NT5C3B, NTRK1, NUBP2, NUCB1, NUCKS1, NUDT21, NUDT7, NUDT9, NUMBL, NUP88, NVL, NXF1, OCSTAMP, ODAD1, ODAD3, ODAD4, ODF2L, OGFOD1, OGFR, OGG1, OLAH, OLFML3, OLR1, ONECUT2, OPA1, ORAI3, ORC1, ORMDL2, OSBPL2, OSBPL7, OSCP1, OSER1, OSTM1, OSTN, OTOL1, OTOP1, OTOP2, OTOP3, OTUD7B, OTULIN, OXCT1, OXLD1, OXTR, P2RX1, P2RY12, P2RY13, P3H3, P4HB, PABPC1L, PALMD, PANK4, PANX1, PAQR3, PARD6B, PARK7, PARP11, PARP14, PARVB, PAX9, PCCB, PCGF2, PCIF1, PCNT, PCNX3, PCOLCE, PCOLCE2, PCP4L1, PDC, PDE1B, PDE7B, PDHA2, PDIA2, PDIA5, PDK2, PDLIM5, PDP2, PDRG1, PDZK1IP1, PEAK1, PEAR1, PECAM1, PEMT, PEPD, PEX3, PEX5, PEX5L, PEX7, PFKFB4, PFKM, PGAM2, PGAP3, PGP, PHB1, PHF10, PHF12, PHF13, PHKG1, PHOSPHO1, PI4KB, PIAS3, PICK1, PIGK, PIGM, PIGP, PIGQ, PIGW, PIGZ, PIK3CB, PIP4K2C, PITPNM1, PKD2, PKN2, PLA2G6, PLAAT1, PLAGL2, PLCB3, PLCB4, PLCD1, PLCXD3, PLD3, PLD5, PLEKHA4, PLEKHH3, PLEKHN1, PLEKHO1, PLIN1, PLLP, PLPPR2, PLPPR4, PLTP, PLXDC1, PLXNA3, PLXNB1, PM20D1, PMEL, PMEPA1, PML, PMP22, PNCK, PNLDC1, PNPLA3, POFUT1, POGK, POGLUT1, POLDIP2, POLR2I, POLR3F, POLR3H, POLR3K, POMGNT1, POU2F1, POU6F1, PPFIA1, PPFIA3, PPFIA4, PPIH, PPIL4, PPL, PPM1K, PPP1R1A, PPP1R3D, PPP1R9B, PPP2R5B, PPP4R1, PPP6R3, PPWD1, PRC1, PRCC, PRDM10, PRDX2, PRDX5, PRDX6, PRICKLE2, PRKAA1, PRKAB2, PRKAR2A, PRKCSH, PRLR, PRMT2, PRMT8, PROCR, PROX1, PRPF19, PRPF38B, PRPF40B, PRPSAP1, PRR11, PRR13, PRR15L, PRX, PSEN2, PSMA4, PSMA5, PSMB3, PSMB4, PSMD12, PSMD3, PSMD6, PSME3IP1, PSMF1, PSRC1, PSTPIP1, PSTPIP2, PTCD2, PTGDR2, PTGFRN, PTGIS, PTGR3, PTGS2, PTPN5, PTPN9, PTPRA, PTPRO, PTTG1IP, PUSL1, PVR, PVRIG, PXMP4, PYCR1, PYGB, PYROXD1, QRFPR, QRICH2, RAB27B, RAB29, RAB30, RAB31, RAB32, RAB3D, RAB40C, RAB5B, RABL6, RAC1, RACGAP1, RAD1, RAD18, RAD23A, RAD52, RAE1, RAF1, RALBP1, RALGAPB, RANBP10, RANGAP1, RAP1A, RAP1B, RAP2C, RAPGEF3, RAPGEFL1, RARG, RASA3, RASAL2, RASGRP2, RASGRP4, RASL10B, RBBP5, RBBP6, RBBP8NL, RBCK1, RBFOX3, RBM15B, RBM41, RBM44, RBM47, RBM6, RBM8A, RCCD1, RCN2, RCSD1, RD3, RELB, RELL1, REM1, REPS1, RERG, RESF1, RFC2, RFWD3, RFX5, RGL3, RGMA, RGS1, RGS13, RGS2, RGSL1, RHCG, RHO, RIC8A, RIC8B, RIMKLA, RIN1, RINL, RIPK4, RLF, RMP64, RNASEH2A, RNASEL, RND1, RND2, RNF11, RNF13, RNF138, RNF151, RNF2, RNF40, RNF43, RNMT, ROGDI, ROMO1, RPA1, RPAIN, RPF1, RPH3AL, RPUSD1, RRAD, RRAS, RRH, RSPRY1, RTBDN, RTN2, RTP3, RUFY3, RUNDC3A, RWDD2B, RXFP3, RXFP4, RXYLT1, RYK, S100A4, S100A5, S100A6, SACK1G, SACM1L, SAMD14, SAMD7, SAMM50, SART1, SATB1, SBK1, SCAMP3, SCAPER, SCFD1, SCML4, SCNM1, SCNN1B, SCNN1G, SCUBE1, SDCBP2, SDF2, SDF2L1, SEBOX, SEC22C, SEC23A, SEC31A, SEC61A1, SEC62, SEC63, SELENBP1, SELL, SELP, SEMA3B, SENP1, SENP2, SEPTIN11, SEPTIN12, SEPTIN3, SERBP1, SERINC3, SERINC4, SERPINF1, SERPINF2, SERPINI2, SERTAD1, SERTAD3, SETD1A, SETD3, SETD5, SF3A3, SF3B2, SF3B5, SGK2, SGTB, SH2B1, SH2D2A, SH2D7, SH3BGRL2, SH3BP1, SH3TC1, SHBG, SHC1, SHCBP1L, SHISA5, SHKBP1, SHMT2, SHPRH, SIAE, SIM2, SIN3A, SINHCAF, SIPA1, SIRAL2, SIRT2, SLA2, SLAMF6, SLAMF9, SLC12A4, SLC13A2, SLC13A3, SLC14A1, SLC14A2, SLC15A3, SLC16A1, SLC16A8, SLC17A8, SLC17A9, SLC1A5, SLC22A14, SLC22A16, SLC25A20, SLC25A21, SLC25A35, SLC25A36, SLC29A2, SLC30A1, SLC30A10, SLC32A1, SLC35D3, SLC37A2, SLC38A12, SLC38A2, SLC38A3, SLC38A8, SLC41A1, SLC44A2, SLC45A2, SLC45A3, SLC48A1, SLC4A1, SLC4A11, SLC4A8, SLC5A11, SLC60A1, SLC61A1, SLC6A13, SLC6A15, SLC6A17, SLC6A20, SLC6A5, SLC7A14, SLC7A5, SLC7A6, SLC8A2, SLC9A5, SLC9A8, SLC9A9, SLURP1, SMAGP, SMARCC1, SMCR8, SMG5, SMG9, SMIM1, SMIM23, SMIM5, SMPD3, SMTNL2, SMURF1, SMYD4, SNRNP25, SNRPB, SNRPF, SNX18, SNX27, SNX3, SNX32, SNX4, SNX9, SOAT1, SOAT2, SOBP, SOCS7, SOD3, SORT1, SOX13, SOX15, SPARCL1, SPATA17, SPATA20, SPATA22, SPATA25, SPATA45, SPATC1L, SPC24, SPEF2, SPHK1, SPIRE1, SPMIP8, SPNS1, SPOP, SPP1, SPP2, SPPL2C, SPRED3, SPRYD3, SPRYD4, SPSB3, SPSB4, SPTBN4, SPTLC3, SPTSSB, SPX, SRD5A3, SRGAP1, SRGAP3, SRP54, SRP9, SRPRA, SRRM3, SRRM5, SRRT, SRSF11, SS18L2, SSTR1, SSUH2, SSX2IP, ST14, ST8SIA3, ST8SIA6, STAG3, STAM, STAP1, STAT6, STK38L, STK40, STMN3, STRA6, STRADA, STT3A, STX10, STX1B, STX4, STX8, SUN2, SUN5, SUOX, SUPT4H1, SUPT6H, SVIP, SWSAP1, SYNCRIP, SYNDIG1, SYNGR2, SYNJ2, SYNPO2, SYNRG, SYT17, SYVN1, TAB2, TADA1, TADA2A, TAF1A, TAOK1, TAOK2, TAPBPL, TARS3, TAS1R1, TAT, TBC1D10B, TBC1D17, TBC1D20, TBC1D23, TBC1D2B, TBCCD1, TBKBP1, TBL2, TBPL1, TBX21, TBX6, TC2N, TCEAL1, TCF21, TCP11L2, TEAD4, TEF, TEKT1, TEKT2, TERB1, TESMIN, TFCP2, TFDP2, TFF1, TFF2, TFF3, TFR2, TGM3, TGM6, THAP3, THAP4, THAP8, THNSL1, THOC6, THPO, THRSP, THUMPD3, TICRR, TIGAR, TIMM22, TIMMDC1, TIPARP, TK1, TLCD1, TLK2, TLR6, TM2D3, TM4SF4, TMC2, TMC7, TMC8, TMCC3, TMCO1, TMCO2, TMED5, TMEM101, TMEM102, TMEM106C, TMEM109, TMEM11, TMEM117, TMEM128, TMEM130, TMEM132A, TMEM134, TMEM138, TMEM143, TMEM156, TMEM160, TMEM165, TMEM171, TMEM174, TMEM179B, TMEM181, TMEM183A, TMEM186, TMEM192, TMEM205, TMEM207, TMEM208, TMEM212, TMEM219, TMEM223, TMEM235, TMEM236, TMEM258, TMEM267, TMEM278, TMEM35A, TMEM39A, TMEM40, TMEM41A, TMEM45B, TMEM52B, TMEM74B, TMEM79, TMEM86A, TMEM97, TMF1, TMOD4, TMPPE, TMPRSS12, TMPRSS3, TNFAIP1, TNFRSF1B, TNFRSF4, TNFRSF8, TNFRSF9, TNFSF10, TNIP3, TNNC1, TNRC6A, TNS4, TOM1, TOMM22, TOR1AIP1, TOR3A, TOX2, TP53, TP53I13, TPD52L2, TPI1, TPPP3, TPX2, TRAF3IP3, TRAF7, TRAK1, TRANK1, TRAP1, TRAPPC1, TRAPPC13, TRAPPC2L, TRAPPC3, TREX1, TRIM23, TRIM25, TRIM28, TRIM46, TRIM72, TRIP6, TRIT1, TRMT1L, TRMT2B, TRMT6, TRNT1, TRPM2, TRPV2, TRRAP, TSGA10IP, TSLIG3C, TSPAN1, TSPAN16, TSPAN3, TSPAN31, TSPO, TTC19, TTC3, TTC39C, TTC4, TTI1, TTLL12, TTLL9, TTPAL, TUBB1, TUBB6, TUBE1, TUBGCP6, TULP3, TWSG1, TXN2, TXNDC2, UAP1, UBA3, UBASH3A, UBE2C, UBE2D3, UBE2O, UBE2Q1, UBE2Z, UBE3D, UBN1, UBTF, UCN2, UGDH, ULK2, UMOD, UNC119, UNC45A, UNC45B, UNC5C, UPK3A, URB1, URI1, UROD, USB1, USF2, USF3, USH1G, USP13, USP19, USP43, USP5, UST, UTP3, UTS2B, VANGL2, VAPA, VAT1L, VDR, VEZF1, VILL, VIM, VIPR1, VMA12, VMO1, VPS16, VPS33B, VPS37D, VPS45, VPS72, VSTM2L, VTN, VWA1, VWF, WDR47, WDR59, WDR73, WDR81, WFDC11, WFIKKN1, WHAMM, WIPF2, WWTR1, XAB2, XKR7, XKRX, XPR1, XYLB, YAF2, YBX1, YBX3, YEATS2, YIF1A, YIF1B, YIPF1, YPEL2, YPEL3, ZACN, ZBED2, ZBP1, ZBTB24, ZBTB3, ZBTB33, ZBTB37, ZBTB41, ZBTB44, ZBTB47, ZBTB48, ZC3H12A, ZC3H12D, ZC3H7B, ZDHHC1, ZDHHC17, ZDHHC23, ZDHHC24, ZDHHC7, ZFC3H1, ZMPSTE24, ZMYND11, ZNF114, ZNF174, ZNF296, ZNF319, ZNF333, ZNF335, ZNF358, ZNF385A, ZNF385C, ZNF407, ZNF526, ZNF567, ZNF652, ZNF667, ZNF687, ZNF750, ZNF792, ZNF821, ZNRF1, ZSCAN2, ZSWIM5, ZZZ3
Column: 12711_2018_391_MOESM3_ESM.xlsx-Table_S13-Table_S13_Presence_of_intergenic_lncRNAs_both_in_sheep_and_goat_in_regions_of_conserved_synteny
Caption: S2 in [46] and available under ENA accession PRJEB19199, expression was quantified using Kallisto v0.4**3**  Additional file 3. This file contains all supplementary tables relating to lncRNA identification via the conservation of synteny. Table S3. lncRNAs inferred in one species by the genomic alignment of a transcript assembled with the RNA-seq libraries from a related spdecies. Table S12. Presence of intergenic lncRNAs both in sheep and cattle, in regions of conserved synteny. Table S13. Presence of intergenic lncRNAs both in sheep and goat, in regions of conserved synteny. Table S14. Presence of intergenic lncRNAs both in cattle and goat, in regions of conserved synteny. Table S15. Presence of intergenic lncRNAs both in sheep and humans, in regions of conserved synteny. Table S16. Presence of intergenic lncRNAs both in goat and humans, in regions of conserved synteny. Table S17. Presence of intergenic lncRNAs both in cattle and humans, in regions of conserved synteny. Table S18. High-confidence lncRNA pairs, those conserved across species both sequentially and positionally

Paper: PMC5926538 (part 1 of 5)
